Source: Rummagene, which extracts columns of genes from supplementary tables. Genes are given as human symbols even where the study used another organism, and not in the table's order.

Genes (26): AHNAK2 AHSG APIP ARFGAP2 ASPH ATP5MK B3GNT7 CNOT9 COL28A1 CYP3A5 DTX3L ESCO1 FHOD1 ITGA11 JAG1 LGALS4 LMNA MACROH2A2 MT1F NME4 NNT OAS3 SYPL1 TUBAL3 UBE2T UQCRC2
Column: mmc3.xlsx-Gene_Overlap_Across_Studies-Unnamed_20

Genes (25): AHNAK2 AKAP12 ARMC6 ASS1 CLDN7 GPC4 HNF1B HSD17B2 IGF2BP1 LACTB LIG4 MAP3K15 MCFD2 MVB12A OAS1 OGA PYCR3 RPAP3 RPF1 RRM2 SERPINB5 SRPK1 STAT6 TACO1 TYSND1
Column: mmc3.xlsx-Gene_Overlap_Across_Studies-Unnamed_21

Genes (25): ATL2 ATP5PF BST2 CCDC47 CLPTM1L COL1A1 CP CYP4F11 FMNL1 H2BC5 HELLS HKDC1 KRT73 LTV1 MCAT MYO15B NMI NPTX1 PLAUR RELCH SLC38A1 THBS1 UBE2D3 VPS28 WNK1
Column: mmc3.xlsx-Gene_Overlap_Across_Studies-Unnamed_22

Genes (25): ABCB8 AKR1B10 ANKRD44 ATP5MK C11orf58 CBX4 CNIH4 COL5A1 COPZ1 DDX42 DSTN EHD1 F2 FERMT2 FHL2 HAUS8 IKBKG KRT9 MED8 MPDZ POLR1H PPA2 RPL24 SLC1A1 UTP3
Column: mmc3.xlsx-Gene_Overlap_Across_Studies-Unnamed_23

Genes (24): ALG8 APOD ATP6V0D1 ATXN2L BRK1 C3 CENPM CRYAB DPYSL5 DXO GPD1 GSDME HLA-E IFI35 KAT8 KCTD5 KRT17 MAP2K3 MYG1 NMI RTN3 TGFB1I1 VMP1 ZNF319
Column: mmc3.xlsx-Gene_Overlap_Across_Studies-Unnamed_24

Genes (24): A2M CAMK1D CEP170 DSP ESCO1 GCAT GEMIN8 GIT1 GMPPA GPX2 H2AZ1 IL18 KRT10 KRT75 NDUFB2 NUCLEOLIN PRIM2 RTCB SERPINH1 SLC6A8 SYBU TTLL12 URM1 VKORC1
Column: mmc3.xlsx-Gene_Overlap_Across_Studies-Unnamed_25

Genes (23): ANXA13 ARHGEF10 BCAM CCDC57 CLDN7 EIF1 EP300 IFI16 KPNA1 KRT2 L1CAM MACIR MTLN NSDHL PARP12 RPS3 SEPTIN2 TFRC TRIP12 TSPAN14 TTI1 UBE2S WASHC5
Column: mmc3.xlsx-Gene_Overlap_Across_Studies-Unnamed_26

Genes (22): BABAM2 CP DNAJB4 EMP3 F2 FTSJ3 FYCO1 HGH1 HOGA1 MT-CYB POGLUT1 PUF60 RBX1 SERINC1 SLC30A8 SNCG SQOR SUPT6H TEX30 TUBB4A UBE2E1 VARS2
Column: mmc3.xlsx-Gene_Overlap_Across_Studies-Unnamed_27

Genes (23): ANP32D CEBPA CENPM DNMT1 DXO EEF1D EGLN1 EMC9 FABP5 GAR1 GINS1 GPAT4 HDGFL2 KMT5C MAPK9 MGST1 MYADM NME6 RAB34 RBM4B SEC11A VPS41 XPNPEP3
Column: mmc3.xlsx-Gene_Overlap_Across_Studies-Unnamed_28

Genes (22): APOBEC3G ATAD2B CD99 CLDND1 CNOT7 CTSL DHRS11 ELAC2 FSCN1 KRT75 LYST NNMT PLCD3 PSMC5 PWP2 RPS18 SMTN SYBU TAF6L TAF9 TRMT112 WASHC2A
Column: mmc3.xlsx-Gene_Overlap_Across_Studies-Unnamed_29

Genes (23): AP3S2 ASB6 CALD1 CDKN1B DDX52 DTYMK EDIL3 GATD1 HJURP IGFBP2 IRGQ LMCD1 MRPS12 MTLN MYL9 PALM3 RBM45 SLC26A2 SSH3 THUMPD1 UBE2G2 UGT1A1 WDR1
Column: mmc3.xlsx-Gene_Overlap_Across_Studies-Unnamed_30

Genes (23): A2M ADAMTS1 ALKBH5 AURKB CPAP DNAJB2 DNAJC15 DOCK2 ELOB H3-3B ISOC1 MARCHF5 MRPL54 PLK1 RPL22 RRP15 RSL24D1 SARS2 SLC38A2 SUPT4H1 TUBA1A UBL5 UGT1A6
Column: mmc3.xlsx-Gene_Overlap_Across_Studies-Unnamed_31

Genes (23): CADM1 CDC16 COMMD1 DBR1 DCTPP1 DEF8 GON7 INF2 ITSN1 KMT5C NELFE PCLAF PEAK1 PRKCB SEC24B SLC67A1 SMOC1 SORBS1 SPART STK32C STK38 TMEM167B WDR91
Column: mmc3.xlsx-Gene_Overlap_Across_Studies-Unnamed_32

Genes (23): ACBD6 BPGM CASP8AP2 CNN1 DDX52 DNAJC15 EIF3D ERCC6L GLUD1 H2AJ HNRNPL MAIP1 MAPK3 NFYC NLRP2 NRM PTGES3L-AARSD1 RAMP3 RFC4 RPS11 SLC20A2 SYNPO TRAF2
Column: mmc3.xlsx-Gene_Overlap_Across_Studies-Unnamed_33

Genes (23): C19orf53 FBXO31 H2BC5 HEATR1 HGD HPGD KCTD3 LANCL1 MRPL43 NUTF2 PARD3 PCLAF PDCD6IP PPFIA1 PPP4R3A QTRT2 RAB17 RBP4 RTL5 SYNM TBC1D8B TESC TUBA1A
Column: mmc3.xlsx-Gene_Overlap_Across_Studies-Unnamed_34

Genes (23): ALDH1A2 BLOC1S4 C2CD2L CMBL CTTN DCAF13 EIF1AD EIPR1 ELP1 EXOC7 GCDH GINS2 GIPC1 H2AJ IPO11 LRRC45 MRPS6 MTRR PPP1R12A PRKAR2B TEX10 TMEM40 TTR
Column: mmc3.xlsx-Gene_Overlap_Across_Studies-Unnamed_35

Genes (23): ADCK1 CAVIN1 CIP2A COMMD2 DYNC1LI1 ECH1 ECM1 FBXO2 FBXO31 GOT1L1 KCNAB2 MAP1A MICALL2 NCAPD3 NGLY1 PIPOX PRDX2 SLC16A7 SLC4A1AP SQSTM1 TBC1D13 TMEM214 UFD1
Column: mmc3.xlsx-Gene_Overlap_Across_Studies-Unnamed_36

Genes (22): ACE2 AFDN ATAT1 CD109 COL6A2 CYP24A1 EDC4 KBTBD11 MAN2B1 MINPP1 MKRN2 MTCL1 MUC16 NECTIN2 OXR1 PALM3 PIK3R4 PNCK PTGES2 UBA6 VPS28 WDR46
Column: mmc3.xlsx-Gene_Overlap_Across_Studies-Unnamed_37

Genes (22): B3GAT3 CCZ1B CENPK DHX57 DLGAP5 HACD2 IARS1 IGF2 INHA LONRF2 MCU MED15 PAWR PFAS RPL15 RPS27A SDHAF2 SDHC SLC26A3 SPAG1 ST13 TPM4
Column: mmc3.xlsx-Gene_Overlap_Across_Studies-Unnamed_38

Genes (21): CDK6 CLIP2 CMBL ECPAS FBXO3 GALNT13 GAPDH GLA GMPPB GPRC5B HADH INTS5 MLKL RTEL1 SLC31A1 SLX9 STRIP2 TMED9 TRMT61A TTC9C VBP1
Column: mmc3.xlsx-Gene_Overlap_Across_Studies-Unnamed_39

Genes (20): ATAD2 ATP5F1D C4BPA CTPS2 DDX41 GADD45GIP1 HMGB1 ITGA1 KIFBP MED30 NSMCE2 PAPSS1 POLRMT SAFB2 SLC38A1 SNX12 STX2 THAP1 UACA WDR35
Column: mmc3.xlsx-Gene_Overlap_Across_Studies-Unnamed_40

Genes (20): ABCB8 AIMP1 APP ATP6V1F CRELD1 HGS HMGCLL1 HMGCS2 INHA ITIH3 MARCHF5 MT-ATP6 RPL34 RPL9 RYBP SFT2D2 SRBD1 SRPRB TNFRSF10D ZNRD2
Column: mmc3.xlsx-Gene_Overlap_Across_Studies-Unnamed_41

Genes (21): ARF5 ATP5F1C CPT1A ESPN FAR1 FXYD5 GALNT13 GON7 IGFBP2 KMT2C LCMT1 LOC102724023 MKLN1 PPA2 RAB29 RPUSD3 SERPINF1 SFXN4 SMARCA4 TM9SF3 UBXN1
Column: mmc3.xlsx-Gene_Overlap_Across_Studies-Unnamed_42

Genes (21): ALAS1 AURKA C3 CARM1 CNN1 CSRP2 HLA-C HSPA5 ICMT INTS13 ITIH2 PHKB RBM39 SC5D SLIT2 SMC2 SNX32 SPAG5 TAPBPL TPD52 TUBB3
Column: mmc3.xlsx-Gene_Overlap_Across_Studies-Unnamed_43

Genes (21): CA12 CKM DDX5 ELOC HAT1 HLA-F MALSU1 MTCL2 NAA40 PARP2 PLOD2 PPP2R3A RPL7L1 SNX33 SPTBN2 SRRM2 TMED1 TRAPPC3 TSPAN14 TSPO UTP11
Column: mmc3.xlsx-Gene_Overlap_Across_Studies-Unnamed_44

Genes (21): ACTN4 ADI1 AFF3 AHSA1 ARID4B CSRP2 CXorf38 DCAF1 DDX31 IFT25 IFT27 LARP1 MRPL37 MYO7B PARD3 QTRT1 SNX13 TBC1D23 THOC3 UTP23 VARS1
Column: mmc3.xlsx-Gene_Overlap_Across_Studies-Unnamed_45

Genes (21): ABCA3 ACTBL2 C4A EMC4 G3BP1 GOLGA1 MCAM MRM3 NOP53 PFDN6 PLCB3 PPME1 PRDX4 SEL1L SGPL1 SPPL2A THAP1 TMEM14C TRNT1 VCAN ZC3H11A
Column: mmc3.xlsx-Gene_Overlap_Across_Studies-Unnamed_46

Genes (21): ADSS2 AIF1L AP3D1 BLTP2 CCN2 CCNB2 EIF3K EPDR1 GBE1 GFM1 HDHD5 HMGA1 NAA38 NDUFB4 NPEPL1 RABL3 RNF20 SLC29A1 SLC30A7 STAG2 TNFRSF10D
Column: mmc3.xlsx-Gene_Overlap_Across_Studies-Unnamed_47

Genes (21): ABCC2 ADAM10 ANP32B CARD19 CD70 CLEC16A COL5A1 CTDSP1 GNA12 GSTK1 HTRA1 IGF2 LNPK LNX2 MYO1E NAP1L1 PSMD1 RAB11FIP5 RAB12 RNF7 SDF2
Column: mmc3.xlsx-Gene_Overlap_Across_Studies-Unnamed_48

Genes (21): ADK ATXN3 BPHL CARS1 CHCHD2 CIZ1 CKS2 EMP3 ENO3 GEMIN6 GFM2 KRR1 PEDS1-UBE2V1 PKP3 PRKAR1B PTPA ROMO1 SLCO2B1 STAT1 XRN2 ZNF852
Column: mmc3.xlsx-Gene_Overlap_Across_Studies-Unnamed_49

Genes (21): CLTCL1 COPS7A DHCR7 EBP ERO1A FBRSL1 GNA13 HSPA12A IGFBP3 IGFBP5 KPNA4 LEO1 OGFOD1 ORC3 PAGR1 PSMG4 SLC2A14 TMEM179B TRAPPC12 VTN ZWILCH
Column: mmc3.xlsx-Gene_Overlap_Across_Studies-Unnamed_50

Genes (21): ACSM4 CD99L2 CISD2 CPLX2 EIF6 FARS2 HNF4A KRT80 MEA1 MESD NES PCYOX1 PDAP1 PDXP PIP4K2A PPP2R5D RPL36A SEC61G SYT7 TTC1 ZGPAT
Column: mmc3.xlsx-Gene_Overlap_Across_Studies-Unnamed_51

Genes (21): ACTA2 AFM CYP51A1 DTX3L GNLY IKBIP MICOS13 MRPL48 NUSAP1 PLIN3 PNO1 PPAN RBM23 RTF2 SHTN1 TMEM102 TMEM245 TRMT5 USH1C XPNPEP1 ZC3H14
Column: mmc3.xlsx-Gene_Overlap_Across_Studies-Unnamed_52

Genes (20): ATP6V0A2 BLOC1S5 CMTR1 DNM1 FDFT1 HDDC2 MOB2 NDUFAF5 NSL1 PLPBP POTEJ PPP4R3B RAB6A RANBP9 RHOT2 UBA3 XPNPEP2 ZC3H15 ZNF579 ZNF594
Column: mmc3.xlsx-Gene_Overlap_Across_Studies-Unnamed_53

Genes (21): ADA AK6 ARF1 ATP5F1E C6orf47 CDS1 CLINT1 MRPL28 NIPSNAP3A NR0B1 POFUT2 PSMD8 RBM3 RC3H1 RPEL1 RPL14 SSR3 SYVN1 UQCRH VPS13A WNT5A
Column: mmc3.xlsx-Gene_Overlap_Across_Studies-Unnamed_54

Genes (20): ATP6V0D1 CHAF1A GIPC3 GRWD1 HBA1 IVD MAGED2 MAGEE1 MCFD2 NDUFC2 NFXL1 NIPSNAP2 QKI RARS1 SERF2 TANC2 TBC1D15 TBP TMEM65 WDFY1
Column: mmc3.xlsx-Gene_Overlap_Across_Studies-Unnamed_55

Genes (21): ARL1 CLMN CTNNA1 DYNLL2 EPRS1 LTF MCUR1 MUC13 PDCD2 PPP3CA PUS7 RABIF RPL4 SELENOS SYF2 TF TMEM126A TNFRSF12A TRIO UMPS WWP2
Column: mmc3.xlsx-Gene_Overlap_Across_Studies-Unnamed_56

Genes (21): AKR1B15 ANXA8 ASMTL COX11 DOCK4 DPYD EEF1A2 GPC4 GTF2F2 ITIH3 KRT20 MGST3 MRPL49 MRPS14 RAB21 RBM17 RLIG1 TCF25 TREM1 WARS1 ZFPL1
Column: mmc3.xlsx-Gene_Overlap_Across_Studies-Unnamed_57

Genes (21): ACSL4 ACTN4 COX7C CTNNA2 CUEDC2 FAABTP FAM120C FAM133B GSN MRPL57 MTREX PFKL PPP2R3A PRKCA RNPEP RPL11 SIRPB1 TKFC TRAPPC4 VMA21 VPS51
Column: mmc3.xlsx-Gene_Overlap_Across_Studies-Unnamed_58

Genes (21): ADH5 ATP5F1A BCAT1 BMS1 CPQ EIF4G1 FOXA2 GSTT2 HIP1 KLHL13 LMBRD1 NEDD8-MDP1 PTPRJ SIRPA STX10 TBL1XR1 TMEM106B TMX2 UBE2A UBL5 WDR12
Column: mmc3.xlsx-Gene_Overlap_Across_Studies-Unnamed_59

Genes (21): C11orf68 CACTIN CAV2 CCDC97 CCK CFAP418 GALNT12 HBB METAP1 MRRF NUP58 OLFML3 PBXIP1 PHC2 RPS26 RPS4X RPS6 RTN4 SLC22A5 ST20-MTHFS STK38
Column: mmc3.xlsx-Gene_Overlap_Across_Studies-Unnamed_60

Genes (21): AP4B1 ARPIN-AP3S2 CASK CHCHD6 CINP CPPED1 GNAI1 GORASP1 ITPRIP LRRCC1 NAA38 NOAZFP PCNA POTEB SERPINE1 SERPINI1 SLC25A12 SORCS2 SYVN1 TIPIN VPS4A
Column: mmc3.xlsx-Gene_Overlap_Across_Studies-Unnamed_61

Genes (20): AAK1 AP1S3 C8orf33 CLASRP CTSH EIF4E GBP1 GPHN IKZF4 LAMB1 LIMD1 MAP2K1 MRE11 RBP1 RGS3 RTF1 SRSF5 TMEM259 TMEM51 TTF1
Column: mmc3.xlsx-Gene_Overlap_Across_Studies-Unnamed_62

Genes (20): CAVIN1 EHD4 FABP1 FAM222B GALNT14 GINS4 GPALPP1 ITIH2 MAP1LC3B2 MMGT1 MSRB1 NEXN NLN PTPN9 RAP1GDS1 RPL22L1 RPL3L RRP36 STRAP WDFY1
Column: mmc3.xlsx-Gene_Overlap_Across_Studies-Unnamed_63

Genes (19): BUD13 CDK6 CLN6 DPM1 FMNL1 HAAO HACD1 HMOX1 MSH2 NAF1 NIP7 PCGF2 RABEP1 RAP2C S100P SEPTIN9 TAFA4 TMEM102 WIPF2
Column: mmc3.xlsx-Gene_Overlap_Across_Studies-Unnamed_64

Genes (20): ANXA7 CKAP2 CLPB COQ7 GOLGA2 GRAMD1B H2BC15 HPF1 ITIH4 KIFBP KRT6B LARS1 MED1 MICU1 OGDHL PPP6C RAB11FIP5 SERF2 SLIRP WLS
Column: mmc3.xlsx-Gene_Overlap_Across_Studies-Unnamed_65

Genes (20): ARMC10 CENPF CSNK1E DDX59 DRG1 HMGN4 PFKFB3 PHLDB1 PLEKHA6 PLG PPP6R2 RBM12 RRAS S100A3 SCCPDH SIPA1L3 SLC61A1 SUGT1 TGM2 WASHC4
Column: mmc3.xlsx-Gene_Overlap_Across_Studies-Unnamed_66

Genes (20): CCN1 CFL2 CSNK1A1 CYB5B DUSP23 ERLEC1 FOXA1 GCN1 GOLT1B ISY1 KIF21B LRRC31 MINK1 NBEA PDE3A RP2 RPP25 SARAF SLC7A6 SULT1B1
Column: mmc3.xlsx-Gene_Overlap_Across_Studies-Unnamed_67

Genes (20): ARHGAP29 FADS2 GLTPD2 GLYR1 HDAC2 MCRIP2 METTL26 NAXE NFX1 PDLIM4 PDLIM5 PIP5K1A RALY RPN1 RPS10-NUDT3 SNX4 TIGAR TMEM230 TSR1 UTP25
Column: mmc3.xlsx-Gene_Overlap_Across_Studies-Unnamed_68

Genes (20): ADD2 B4GAT1 C4A CDCA7L CHMP4B DDX49 EMC6 HARS1 KYAT3 NDC80 NDUFA11 NPC2 NQO1 P4HA2 POGLUT3 PPT2 PRKCE PSMA7 TBCA TGFB1I1
Column: mmc3.xlsx-Gene_Overlap_Across_Studies-Unnamed_69

Genes (20): ADAMTS1 APOBEC3B AQR CDIPT CLDN18 GPNMB IDI1 ISG20L2 NOB1 NRDC NUDT11 OCRL PBK PLPP1 RAPGEF6 SLC7A11 SQLE TOR1AIP2 TTYH3 ZNF579
Column: mmc3.xlsx-Gene_Overlap_Across_Studies-Unnamed_70

Genes (19): AHSG CFAP65 CIRBP EEFSEC IPO5 LRPPRC NUMBL P3H1 PSMD12 PWP2 RAP2A SDC1 SMARCC1 STRA6 TASOR TRUB2 UBXN8 VPS16 WDR91
Column: mmc3.xlsx-Gene_Overlap_Across_Studies-Unnamed_71

Genes (19): ARF4 BPGM CCDC88A ELOVL1 EPHB2 EXOSC4 FADS1 FOXJ3 H3-7 KANSL1 NDUFV3 NIBAN1 NT5E OSBPL3 P3H4 PCM1 PPP4R1 PSMD7 RNF185
Column: mmc3.xlsx-Gene_Overlap_Across_Studies-Unnamed_72

Genes (19): ABCD3 C1orf116 C2CD3 CHCHD7 COG2 DYNC2LI1 GRHL1 LAMTOR1 LRRC57 NCAPH PCLAF PES1 SAMD4B STK4 TGFB1 TMSB10 TSR3 XAB2 YIPF5
Column: mmc3.xlsx-Gene_Overlap_Across_Studies-Unnamed_73

Genes (19): AKT3 ARHGEF17 CYB561A3 EPPK1 GGH GTF2H5 HMGN2 HSD17B10 INTS14 KIFC1 KPNA2 LMAN2L MED22 PHGDH RIDA RTRAF SPTAN1 TM9SF2 ZBTB1
Column: mmc3.xlsx-Gene_Overlap_Across_Studies-Unnamed_74

Genes (19): ALDH3A2 ATP6V1E1 FAM234A GFPT2 MED6 MYO1B NSMCE1 NUMA1 PIGF PKD2 RAB20 RPS2 SETD1B SLC2A14 SOD2 SPP1 TBL1X TYMS UHRF2
Column: mmc3.xlsx-Gene_Overlap_Across_Studies-Unnamed_75

Genes (18): CCT2 COA1 GLDC HIBADH ITIH1 KIFC3 MRPL23 POLR1D PTPN13 PUM3 RAB27A SEC62 SLC25A31 SLC25A6 SRC TIMM8B ZCCHC9 ZFP1
Column: mmc3.xlsx-Gene_Overlap_Across_Studies-Unnamed_76

Genes (19): ACADVL ARFIP1 ATM CBY1 CHTF8 CPSF6 CTSD EAPP LIN37 LYSMD2 MACROH2A1 NAPRT OR6C65 ORC4 POLA1 PRKCI SH3BGRL2 VSIR YKT6
Column: mmc3.xlsx-Gene_Overlap_Across_Studies-Unnamed_77

Genes (19): ATG101 BCAS1 COMTD1 DCDC2 DHTKD1 HSD17B4 KMT2B LIG1 NSMCE3 NUP98 RABEP1 RO60 RPEL1 RPRD1A SPCS1 TFPI2 UPP1 ZMYND11 ZWINT
Column: mmc3.xlsx-Gene_Overlap_Across_Studies-Unnamed_78

Genes (19): BACC1 BNIP1 CARMIL1 DHODH DHRS1 ERO1A FAM53B GREM2 MED15 PAWR PECR SEPTIN8 SLC25A13 STAU1 TMOD1 TNFRSF12A TOP2A TSEN15 ZMIZ2
Column: mmc3.xlsx-Gene_Overlap_Across_Studies-Unnamed_79

Genes (19): ANLN BUD13 CNTN1 FAM3C GRIPAP1 HSPA1B KRTCAP2 MMAB NIBAN2 NMRAL1 NSMCE4A PLA2G3 PRKAR1A RETREG2 RPL35A SCD5 SF3B4 SGTB SUPT7L
Column: mmc3.xlsx-Gene_Overlap_Across_Studies-Unnamed_80

Genes (18): A1BG ABCG1 CDHR5 CDR2L CEACAM1 CGGBP1 CORO7 DNPH1 GATD1 MDP1 NDUFS2 NUDCD2 RAD9A RHOG SEC23A SIPA1L2 TEX264 TIMM17B
Column: mmc3.xlsx-Gene_Overlap_Across_Studies-Unnamed_81

Genes (19): AKR1C4 ATP6V1D AURKB CAPNS1 DNAAF10 EML1 FUCA2 GFOD1 GLIS2 HLA-A MAN2A1 MRPL52 MRPS2 MUC5AC PPIF RPL23 TMEM176B UNK VAMP3
Column: mmc3.xlsx-Gene_Overlap_Across_Studies-Unnamed_82

Genes (19): AQP4 ATXN2 CCNDBP1 CNOT9 GFUS HAVCR1 IFRD2 KDELR1 NAB2 NDOR1 NT5DC1 PARP3 PLIN2 POLR1F SMARCA2 SPIN1 STIM1 VCPKMT WASHC2C
Column: mmc3.xlsx-Gene_Overlap_Across_Studies-Unnamed_83

Genes (19): AGRN CARNMT1 FETUB GATD1 HPS5 HSD17B8 IQCB1 MELK METTL17 PHLDB1 PKNOX1 POLR2H SCFD1 STEAP1 TAF9B TBCB TUBB UCK2 ZNF12
Column: mmc3.xlsx-Gene_Overlap_Across_Studies-Unnamed_84

Genes (19): CNOT10 COPG1 CTNNAL1 DDX59 FAM162A GNG5 IGFBP3 INPP4A MUC16 NARS2 NDUFB3 NUP107 POTEF RHBDF2 SEMA7A SP6 TK1 TMX4 UCKL1
Column: mmc3.xlsx-Gene_Overlap_Across_Studies-Unnamed_85

Genes (19): CAB39 ERCC3 FAM32A JPT1 JPT2 LBH MLST8 NOP14 OGA OSBPL6 PLEK2 RPL29 RRM1 STT3A TAPBP TIMELESS TPM2 TRIM23 YBX1
Column: mmc3.xlsx-Gene_Overlap_Across_Studies-Unnamed_86

Genes (19): ATXN7 BRD1 CDCA7L CDHR2 FMOD IST1 KIFC1 LRPAP1 PHF5A PROC SERPINA1 SLC19A1 SNAPIN TARDBP TCEAL3 TMED2 TTC34 URB1 ZEB1
Column: mmc3.xlsx-Gene_Overlap_Across_Studies-Unnamed_87

Genes (19): AP1G1 ASH1L BUD23 COL28A1 DENND5B DHRS7 DHX30 GPNMB JCAD MAGOH MPZL1 MTMR9 PCYT1B PPP1CC RAD51 SEC61B SETMAR TCP11L1 UQCC2
Column: mmc3.xlsx-Gene_Overlap_Across_Studies-Unnamed_88

Genes (19): ADCY9 ALDH1A3 EIF1B GARS1 IPO9 MAT2A MTOR MTR NEDD9 NUDT16L1 NUDT9 PLS1 POF1B RBL2 SACK1F SAR1B SLC1A5 VIRMA XPO7
Column: mmc3.xlsx-Gene_Overlap_Across_Studies-Unnamed_89

Genes (19): BIRC5 CD40 CRNKL1 DCLRE1C DCPH1 GAR1 GRK2 ILK KIAA0930 LTF NCBP3 NDUFA11 RPS27 SELENOS SEMA4B TMEM35B TRIP11 URB2 XRCC5
Column: mmc3.xlsx-Gene_Overlap_Across_Studies-Unnamed_90

Genes (19): ACSL3 AGT BLTP3A C1orf122 CAND1 CDK1 CLGN CMSS1 CRYBG1 CTNNB1 GNAI2 IDH1 LARP6 MIGA2 MITD1 MRPS10 RTN4IP1 TMEM181 TNS2
Column: mmc3.xlsx-Gene_Overlap_Across_Studies-Unnamed_91

Genes (18): ANKRD39 BCLAF3 CRABP1 FHL2 LAMA3 LTA4H MED9 MORF4L2 MTX2 NAMPT NOP16 PYCARD RPL7A SULT1E1 TP53I11 TPP1 TXNIP UBE2H
Column: mmc3.xlsx-Gene_Overlap_Across_Studies-Unnamed_92

Genes (19): DCAF10 DCUN1D3 EIF4A1 FBRS HACL1 LENG9 MAD1L1 MEA1 MRPL17 MTTP PRKRA S100P SDCBP SFTPC SLC35H1 SRSF12 STX18 SULF2 TTI2
Column: mmc3.xlsx-Gene_Overlap_Across_Studies-Unnamed_93

Genes (19): CDC45 CUL7 EPB41L3 GNPAT H2AC6 KBTBD3 KIF1A KYAT1 LRP6 NSD3 NUDT1 PAPSS2 RAB27B SCO2 SEPTIN7 SF3B3 SNX2 TIMM17A ZNF185
Column: mmc3.xlsx-Gene_Overlap_Across_Studies-Unnamed_94

Genes (18): AIMP2 ASDURF CARHSP1 CEMIP COPS7A DCBLD2 GLRX3 GON4L HDDC3 IL1RAP LGALS3 MRPL54 NSD2 NSL1 OSBPL1A PPT1 SMIM7 TTC27
Column: mmc3.xlsx-Gene_Overlap_Across_Studies-Unnamed_95

Genes (19): CGGBP1 CIP2A DCLK1 ERBIN GZF1 HDAC4 HSPH1 IDI2 MOGS MYO1E PCF11 RBM42 RPL26 RPN2 SMURF2 TAFA4 THBS4 TMED7 TNS4
Column: mmc3.xlsx-Gene_Overlap_Across_Studies-Unnamed_96

Genes (19): AMDHD2 ANAPC10 ANPEP BRD8 ESCO2 GALNT7 GNS LARP7 MPHOSPH8 NEDD4 PHC1 PRPF40B PRUNE1 QARS1 RDH14 SH3GLB2 SKIC8 SNX17 STARD13
Column: mmc3.xlsx-Gene_Overlap_Across_Studies-Unnamed_97

Genes (18): ATP5ME CCNY CMTR1 EIF3F EPS8L3 HEATR6 ICA1 ITGAE NOL11 NR2C2AP PAXX PQBP1 PSMA4 RC3H1 RFC2 RSF1 TYW1B ZNF565
Column: mmc3.xlsx-Gene_Overlap_Across_Studies-Unnamed_98

Genes (19): ACAD11 ANAPC16 BASP1 BUB1 COPS4 DAB2 DDX3Y DDX42 DNAJC7 FBXL19 MRPL51 NDUFAF3 NDUFS4 PLA2G2A PRORP RPS15A SULT2B1 TUBA1B XPO5
Column: mmc3.xlsx-Gene_Overlap_Across_Studies-Unnamed_99

Genes (19): ADGRG6 ARPC4 BAX BLOC1S1 COMT ENGASE H2AZ1 HCCS KMT2D MKI67 NLRP13 NOP2 OR1M1 POGLUT3 RCL1 RPS4Y1 SIPA1L3 SNX6 ZNF513
Column: mmc3.xlsx-Gene_Overlap_Across_Studies-Unnamed_100

Genes (19): ASPM CDC40 CKMT1A EIF1AX EIF3C EPRS1 GSTT2B LGALS2 OGDH ORMDL3 PPP3R1 RETREG3 RPL27A RXRA SMARCAD1 SPECC1L THADA VPS29 ZNF706
Column: mmc3.xlsx-Gene_Overlap_Across_Studies-Unnamed_101

Genes (19): BBX BTF3 CYFIP2 DARS1 DDC DSG2 EIF2B2 FBXW9 GPN3 HSPA8 MCRIP1 NADK2 NUMA1 NUP205 PMVK PRUNE1 RTN4RL2 SEC31A ZNF66
Column: mmc3.xlsx-Gene_Overlap_Across_Studies-Unnamed_102

Genes (19): ADD1 ASAH1 CDK5RAP1 CDKN2A CLEC3B DNAJC25-GNG10 ENOPH1 ILKAP NLRX1 NUP98 PLG POLD1 RFFL SLC25A22 SMPD1 SSR2 TMEM165 ULK1 YME1L1
Column: mmc3.xlsx-Gene_Overlap_Across_Studies-Unnamed_103

Genes (19): ATP5MF-PTCD1 BCL9 CSNK2B DEGS1 FDPS GON7 HNRNPDL MIEF1 NAXE PATJ PDZK1 POLR2E PSMB4 PTPN13 TCEAL4 TF TRMO UNC119B VNN1
Column: mmc3.xlsx-Gene_Overlap_Across_Studies-Unnamed_104

Genes (19): ACTR3 AMD1 CLSPN CNTNAP4 HNRNPD IFI30 LIN37 NFATC2IP NRCAM OGFOD3 POLR1A POP1 PPCDC PPP1R12C RNF170 SESTD1 SNRPD3 TBC1D1 VAMP2
Column: mmc3.xlsx-Gene_Overlap_Across_Studies-Unnamed_105

Genes (18): ABCB1 ADGRG1 CDK2AP1 CORO7-PAM16 CSDE1 ENPP4 GPRIN1 GSDME INCENP KMT2B LAMC1 LRATD2 MRPL22 OPA1 PRPF6 TMEM41B TNFAIP3 WDCP
Column: mmc3.xlsx-Gene_Overlap_Across_Studies-Unnamed_106

Genes (18): AGO3 CENPC CNN3 DIAPH1 HERC2 IPO7 KRT13 LRRC40 LSR MLST8 NDUFAB1 PHACTR2 PTTG1IP RAB3D RILPL1 SEPTIN10 TSPAN8 VCAN
Column: mmc3.xlsx-Gene_Overlap_Across_Studies-Unnamed_107

Genes (18): ABHD4 ABRAXAS1 BCCIP BPIFA3 CREBZF CST3 FBXO21 GUSB H1-4 HDAC7 MBOAT7 SEMA4B SERPINI1 TARS1 THEM4 TTC4 USP15 ZC3H7A
Column: mmc3.xlsx-Gene_Overlap_Across_Studies-Unnamed_108

Genes (18): ANXA3 CDH6 CDX2 CTR9 DAB2 DPH2 DRAM1 HRAS LGSN MAPRE1 MTMR10 NFXL1 PMPCA PPIH TRIM16 TRMT6 WRNIP1 ZKSCAN1
Column: mmc3.xlsx-Gene_Overlap_Across_Studies-Unnamed_109

Genes (18): CACTIN CLIC4 CTBP2 ELP6 EPB41L3 GSTA2 H6PD KCTD12 NAXD PSMB7 RGS3 RNASEH1 SAMM50 SEC11A SLC30A6 SMARCD3 TOR4A USP47
Column: mmc3.xlsx-Gene_Overlap_Across_Studies-Unnamed_110

Genes (18): ADPRS APOE CDR2 CSNK1G2 DFFA GDI1 GFER IER3IP1 LSM14A LZTS2 MIER1 MOXD1 NCKAP1 NRAS OAT PHF10 POGLUT2 PRSS23
Column: mmc3.xlsx-Gene_Overlap_Across_Studies-Unnamed_111

Genes (18): DIAPH3 GLG1 H2AZ1 H2BC18 NDFIP2 NHSL1 OARD1 PDP1 RFLNA RPL13 RRAS2 SLC16A3 TAF3 THOC5 TRAP1 VPS50 YAF2 YWHAG
Column: mmc3.xlsx-Gene_Overlap_Across_Studies-Unnamed_112

Genes (17): AHCYL2 BAG3 BAZ1B C1GALT1 C4orf33 CNTN1 COLEC12 HDGFL2 ICAM5 LGMN MARS2 PLA2G4A RIOK1 RPL5 SEC14L2 TRIR USP15
Column: mmc3.xlsx-Gene_Overlap_Across_Studies-Unnamed_113

Genes (17): ARHGAP26 DOCK10 EPM2AIP1 ETAA1 ITIH4 MREG POSTN RAB5IF RPL36 SAC3D1 SLC27A2 SWAP70 TACC2 TRIP11 TYW1B UQCRH ZNF229
Column: mmc3.xlsx-Gene_Overlap_Across_Studies-Unnamed_114

Genes (18): BCKDHA BUB3 CACHD1 DTNA FZD2 HELZ ICA1 ITIH1 PABIR2 PCIF1 PDZD8 PLCD3 RAMAC RPL27 RRP36 TRPC4 VAV2 WDR62
Column: mmc3.xlsx-Gene_Overlap_Across_Studies-Unnamed_115

Genes (18): ACADSB ASH2L C2orf76 CUL7 DCD EFL1 H2AX KANSL1 MGA NARS1 PDCD5 PGK2 PNP PSMD10 RAB14 RPS19 RPS6KB2 ZNF184
Column: mmc3.xlsx-Gene_Overlap_Across_Studies-Unnamed_116

Genes (16): CCDC178 CTNNBL1 EIF4G2 GGT1 GRSF1 MFSD1 NAPA PTK7 RELCH RPL10L RPS3 SCAF8 SLX4 STK11IP THUMPD3 UMAD1
Column: mmc3.xlsx-Gene_Overlap_Across_Studies-Unnamed_117

Genes (17): ABLIM1 ATP5F1C BCL2 CCDC8 CNOT8 L3HYPDH MTPAP OSGEPL1 PSMD12 RBMX2 RPS13 TACO1 TBC1D15 TMCC1 TSFM TWSG1 UNG
Column: mmc3.xlsx-Gene_Overlap_Across_Studies-Unnamed_118

Genes (18): AGPAT1 ARMC10 CNOT2 DHX36 FAM8A1 H1-2 MGAT3 NUP93 PARL PLEKHG2 RCC1L REXO2 SIAH1 SIPA1 SLC15A1 TSPAN6 UBA2 USP9X
Column: mmc3.xlsx-Gene_Overlap_Across_Studies-Unnamed_119

Genes (17): BPTF CAMLG COX7A2 ELF4 EMSY ERG28 FAM111B FBN1 GABARAP GFAP HPS5 HTATIP2 L2HGDH METTL1 PHB2 SHB ZPR1
Column: mmc3.xlsx-Gene_Overlap_Across_Studies-Unnamed_120

Genes (18): ARHGEF10 BAZ2A BRAT1 CPSF6 DVL2 FOLH1 MED1 NHERF1 PAICS PLPP6 PPM1F RECQL4 RNF169 RPS6 SCEL SLC2A9 TENT4B THSD7A
Column: mmc3.xlsx-Gene_Overlap_Across_Studies-Unnamed_121

Genes (18): CAMSAP3 CHMP5 COMMD3 DMAC2 GIPC2 HIKESHI ITGAV MBD3 NAE1 NEU1 NUP107 PSMD6 RPL19 RPRD1B SLC12A2 SLC7A6OS TIMELESS VSIG2
Column: mmc3.xlsx-Gene_Overlap_Across_Studies-Unnamed_122

Genes (18): AP2A2 CEP112 CMTM6 DYRK1A EIF4G2 ERI1 FARSA HYOU1 MCRS1 NIBAN2 NTRK3 SRSF2 USP47 WASHC3 WDR7 YTHDC2 ZNF273 ZNF706
Column: mmc3.xlsx-Gene_Overlap_Across_Studies-Unnamed_123

Genes (18): ABCE1 ADAM29 CKMT1A COMMD2 DMAC1 EIF4ENIF1 FDXR GAMT METTL1 MPLKIP PDCD4 PTRH1 RTL8C SPOCK1 SYNGR2 WDFY3 WDR3 ZNF146
Column: mmc3.xlsx-Gene_Overlap_Across_Studies-Unnamed_124

Genes (17): AARS2 BAIAP2 CBR1 CD47 CDCA5 DAD1 DYNC1LI2 GRIP1 MAF1 NDUFB1 NHERF1 POGLUT3 PTGES RNPS1 UBE4A UGT2A3 ZNF500
Column: mmc3.xlsx-Gene_Overlap_Across_Studies-Unnamed_125

Genes (18): CAPN5 DAB2IP DENND5A ELFN1 ERO1A FN3K GPI GULP1 NUP54 PA2G4 PHF23 PIH1D2 RCOR1 SERPINF1 STAC2 TMEM97 UBTF ZNF106
Column: mmc3.xlsx-Gene_Overlap_Across_Studies-Unnamed_126

Genes (18): AACS ACY1 ALAD ATE1 EHMT2 GPAT4 GPATCH11 JADE2 NOC2L P4HA1 PEPD PPM1H PTP4A2 PXK TTYH3 UBASH3B ULBP2 YTHDC1
Column: mmc3.xlsx-Gene_Overlap_Across_Studies-Unnamed_127

Genes (18): ABHD14B CAND1 GLUL GPI HNRNPA1 IDH3A MT-ND2 NSD1 PGCKA1 PPAT RPL28 SBF2 SHARPIN SRPRA STAU2 TMEM50A USO1 ZNF589
Column: mmc3.xlsx-Gene_Overlap_Across_Studies-Unnamed_128

Genes (17): AP2B1 ARSL CCM2 DAZAP2 FETUB KIF3B LSM14A LZTS1 NFKB2 PRAG1 RHPN2 RPS5 S100A2 SH3BP5L TAMM41 WDR59 YTHDF2
Column: mmc3.xlsx-Gene_Overlap_Across_Studies-Unnamed_129

Genes (17): ALDH3B1 COQ6 CPM DCAKD EIF3A LAMTOR5 MPP1 MTIF2 NCAPH2 NOLC1 NR2C2 NXN PARVA PDCD2L SYT1 UBA2 ZNF605
Column: mmc3.xlsx-Gene_Overlap_Across_Studies-Unnamed_130

Genes (17): ACP6 ARFGEF3 ATP5PB CEP135 DCTN2 DLG5 MAP1S MMS19 NECTIN2 PEPD PKP3 SEMA7A SNX7 SORBS2 SPG21 STARD7 TMED5
Column: mmc3.xlsx-Gene_Overlap_Across_Studies-Unnamed_131

Genes (18): ACAD8 ATAT1 ATP5F1E CCN1 EIF4B F3 HAUS6 HOMER3 MOB1B OSBPL6 PHF12 POLR2J3 PPP1CC PTGR2 RAC1 SLC41A3 SOX9 USO1
Column: mmc3.xlsx-Gene_Overlap_Across_Studies-Unnamed_132

Genes (18): ADH5 COPB2 CRTC1 DPH5 FMOD GOT2 HDAC10 HDGFL3 NSUN4 OR2F2 PDP1 SCAMP4 TRIM25 TRIM47 UTP11 XPC ZNF654 ZNF800
Column: mmc3.xlsx-Gene_Overlap_Across_Studies-Unnamed_133

Genes (18): AKTIP COIL G3BP2 GLRX IQSEC1 LYPD3 NUP85 PPP1R9A RUNX2 SDAD1 SDHB SEPTIN9 SHMT2 SLC25A20 SRSF10 STC2 TJP3 YARS1
Column: mmc3.xlsx-Gene_Overlap_Across_Studies-Unnamed_134

Genes (17): ACTR10 ATP5IF1 BCAR1 C1GALT1 CAAP1 CHD9 LPCAT2 MGAT4A PARK7 PRPSAP1 RAB3B RRAS2 SIPA1L1 SRP68 SRSF1 TFAP4 UGT2B10
Column: mmc3.xlsx-Gene_Overlap_Across_Studies-Unnamed_135

Genes (18): AKR7L DCUN1D5 HSDL1 MRPL20 NDUFB5 NT5DC2 PPIC PRR5 PYM1 RAF1 RHBDF2 RRP7A SEC23IP SP3 TAP2 TUT4 UTP4 UVSSA
Column: mmc3.xlsx-Gene_Overlap_Across_Studies-Unnamed_136

Genes (18): ATP13A1 BORCS5 CENPB CENPQ COPB1 DDB2 DDI2 DENND3 HMGCL LGALSL LZTS2 NDUFA6 NEGR1 PAIP2 RPL14 RPL3 S100A11 TTC28
Column: mmc3.xlsx-Gene_Overlap_Across_Studies-Unnamed_137

Genes (18): ATP9B DDA1 DNAJC19 DYNC1I2 INTS11 MAFG MAP3K20 MCMBP NSD2 NT5C3A OSTC PACSIN3 PARP16 RAP1B SCRN1 SUGP1 TLCD4 WWC1
Column: mmc3.xlsx-Gene_Overlap_Across_Studies-Unnamed_138

Genes (18): AMBRA1 AP4S1 ARHGEF26 ASGR1 CNOT1 EPB41 EPS15L1 H2AX HDAC6 IGF1R PEG10 PHB1 RBL2 REM2 RPS9 TP53RK TSPAN13 WDR20
Column: mmc3.xlsx-Gene_Overlap_Across_Studies-Unnamed_139

Genes (17): CEP152 FOXO3 GTF3C4 ING4 LSM6 MCCC1 MRPS7 NIF3L1 PDCD11 PIGS PPAN-P2RY11 RBMS3 RPL10L SETD1A TXNDC17 UQCRHL ZNF668
Column: mmc3.xlsx-Gene_Overlap_Across_Studies-Unnamed_140

Genes (17): ATG2B CRB3 FCSK ING5 KIAA0930 PDHA2 POC1B SCIN SERPINB9 SRCAP TIAL1 TMEM11 TMX1 TNIP3 TUSC3 UFC1 WDFY4
Column: mmc3.xlsx-Gene_Overlap_Across_Studies-Unnamed_141

Genes (17): ATP5MF BRPF1 CEMIP COQ8B FARP1 FUCA1 GRB2 MGAT1 NOL12 NOSIP PARL PRR14 RPL10A RPS6KB1 SMC1B SPAG9 UBL7
Column: mmc3.xlsx-Gene_Overlap_Across_Studies-Unnamed_142

Genes (18): CAMLG CENPU CNOT12 GFER KRT81 LRRC15 MED13 NME2 NUMBL PDCL2 PIP4K2C PTPN6 RAD18 RNF181 RPS19BP1 RPSA THBS4 YARS1
Column: mmc3.xlsx-Gene_Overlap_Across_Studies-Unnamed_143

Genes (18): ASB6 CFDP1 H3Y1 KIF1A MED19 PARVB PFN2 PGLS PRDX3 PTDSS2 QARS1 SDF2L1 SEC61A1 SLC35B1 STX8 TMEM160 TOPBP1 UBE2A
Column: mmc3.xlsx-Gene_Overlap_Across_Studies-Unnamed_144

Genes (17): ARPC1A ARPC2 ATP2B1 BRCC3 CERS2 DCP1B DDOST EPCAM H1-5 OTOF RFX1 RTF2 SSRP1 SYNJ2BP-COX16 THAP12 USP6 VPS35
Column: mmc3.xlsx-Gene_Overlap_Across_Studies-Unnamed_145

Genes (18): ABCG2 ARFGAP3 COX14 CRYBG3 DIP2B DNAJB6 EFEMP1 EMSY FILIP1L GART H2BC15 KDELR3 PIK3C2A PPP1R21 PRORP YWHAB ZMYM3 ZNF761
Column: mmc3.xlsx-Gene_Overlap_Across_Studies-Unnamed_146

Genes (18): APOC3 CIAO2B CSNK2A2 GBA3 H2AC11 HMGCS1 IFT54 IRF9 KIF3A LARP4 MTERF3 NUDCD3 PAK4 PRR15L PTPN21 SEC24D SERPINC1 XRCC6
Column: mmc3.xlsx-Gene_Overlap_Across_Studies-Unnamed_147

Genes (18): CPNE5 DDX56 EDC4 EIF3A FBRS FMNL3 H2BC12L HDAC3 HLA-DQB1 MON1B OGT PTRH1 SULT1C4 TUBB2A TXNRD3 VAMP4 WDR75 ZDHHC5
Column: mmc3.xlsx-Gene_Overlap_Across_Studies-Unnamed_148

Genes (18): AGMAT CLTC CTNND1 DDX19B FRA10AC1 GPAT3 H1-5 H3C1 NDUFS1 NRCAM NSD2 NUCB2 PPM1D RBMS1 RIDA RNF169 SRR ZNF318
Column: mmc3.xlsx-Gene_Overlap_Across_Studies-Unnamed_149

Genes (18): ADRM1 ALDOB CBLB CTBS DCTN2 DOT1L ENG H1-4 HDAC4 L3MBTL3 LAS1L LRRK1 NAP1L1 PYGB R3HCC1 TBC1D10B TIPRL ZNF709
Column: mmc3.xlsx-Gene_Overlap_Across_Studies-Unnamed_150

Genes (18): ACY1 AGAP1 ATP6V0A4 CD2BP2 CNTNAP1 DCAF15 EXOC2 H1-2 MIX23 MRFAP1 MUC5B PDCD5 PGM5 PTPN3 RUNDC1 TOMM70 TRAM1 ZFC3H1
Column: mmc3.xlsx-Gene_Overlap_Across_Studies-Unnamed_151

Genes (18): AFDN CCT2 CLCN6 EHHADH H1-1 IFIT5 KRT6A KYAT3 LRRFIP1 MASTL PKD1 PRMT5 RPF2 SAP30BP SET SNTB2 TUBGCP5 WIZ
Column: mmc3.xlsx-Gene_Overlap_Across_Studies-Unnamed_152

Genes (18): BARD1 CYB5B FAM221A FBXO9 GALK1 GID8 H4C1 HOOK1 IFT88 IMPDH1 OSBP PCK2 PLPBP RPL8 SH3BP4 SPICE1 TJAP1 USP42
Column: mmc3.xlsx-Gene_Overlap_Across_Studies-Unnamed_153

Genes (18): AATF ANKZF1 ARL8A CLEC3B DCK DGCR8 FBXW11 GGCT GTF2H2 H1-0 HJURP LAMTOR1 LENG1 MRPL9 PDE6D PIGO TMED7-TICAM2 TMEM184B
Column: mmc3.xlsx-Gene_Overlap_Across_Studies-Unnamed_154

Genes (18): ADGRF4 DCAF8 EEF1A2 EIF3CL EXOSC6 GALNT5 GRSF1 HSPA1A MAPKAPK3 MVP NOL10 PALM2AKAP2 RALGPS2 RDH10 RGL3 SMIM1 WDFY3 ZNF219
Column: mmc3.xlsx-Gene_Overlap_Across_Studies-Unnamed_155

Genes (17): ACSL1 BUD23 CBY1 CCNL1 CPNE8 ENTR1 HIRIP3 LAMA4 PPM1H PREP RABGAP1L RBMXL2 SSH2 UQCRFS1 VNN1 VPS53 ZNF845
Column: mmc3.xlsx-Gene_Overlap_Across_Studies-Unnamed_156

Genes (18): ABL2 ACTR10 ANO10 ARHGAP31 CARS1 CAVIN3 HSPA1L MRTO4 NQO1 NSMCE4A PHLDB2 POLR2C PSMB8 RIOX1 TM2D3 TRAPPC2L TUBA1B VGF
Column: mmc3.xlsx-Gene_Overlap_Across_Studies-Unnamed_157

Genes (17): ALDOA ATP5PO CAVIN2 COQ9 DERA DNTTIP1 DYNC1LI2 EEF1G GCN1 HERC1 JUP MRPS5 NOL8 PROC PSMD8 ST3GAL1 TMED8
Column: mmc3.xlsx-Gene_Overlap_Across_Studies-Unnamed_158

Genes (18): ACOT8 ARID5B BMP2K CDR2L EIF1B HSD3B1 KMT2D MAML1 MRPL38 MTA2 PHF8 PLOD1 POLR2M RTCA RTL1 ST14 TAF3 VPS35L
Column: mmc3.xlsx-Gene_Overlap_Across_Studies-Unnamed_159

Genes (18): ANKIB1 CCDC86 CEBPG CIAPIN1 GOLGA7 GRK6 ITM2C JMJD1C MAP2K6 MRPL44 PARVA PRPS1L1 PSMA1 RBP2 SCRN3 SUZ12 TNFAIP3 UGT1A9
Column: mmc3.xlsx-Gene_Overlap_Across_Studies-Unnamed_160

Genes (18): ARPC4-TTLL3 CTSB DDX23 KIF4B LIPH LPIN1 LZTS3 MAP7D2 NIBAN1 PHC3 PLEKHA7 PLXNB2 RBM14 RBM47 RPL12 SLC4A2 TOR1A UQCC4
Column: mmc3.xlsx-Gene_Overlap_Across_Studies-Unnamed_161

Genes (18): ABTB3 AGFG2 BET1 BZW2 EIF3C GREM1 HADHA LGALSL LLGL2 MAP7D3 MCM5 MIDEAS MT-CO1 PLK1 POC5 PRC1 SHMT2 TXNDC15
Column: mmc3.xlsx-Gene_Overlap_Across_Studies-Unnamed_162

Genes (18): ACOX1 AKNA ATXN1 BBX CDH6 CUX1 CYP2W1 ECT2 HCFC1 LRRC41 NOC3L PCLO RASA1 SPPL2A SRCIN1 TMCC3 UNK USP13
Column: mmc3.xlsx-Gene_Overlap_Across_Studies-Unnamed_163

Paper: PMC7674017 (part 2 of 6)
